Paper: PMC11155544
Source: Rummagene, which extracts columns of genes from supplementary tables. Genes are given as human symbols even where the study used another organism, and not in the table's order.

Column: medi-103-e38440.nxml-Table_3-Gene_target
Genes (10): PTGS2 AKT1 ESR1 CASP3 MYC TP53 IL1B JUN MMP9 EGFR

Column: medi-103-e38440.nxml-Table_4-Gene_target
Genes (10): HIF1A MMP9 PTGS2 EGFR AKT1 ESR1 TP53 CASP3 IL1B JUN

Column: medi-103-e38440.nxml-Table_5-Gene_target
Genes (10): IL1B PTGS2 CASP3 AKT1 MMP9 TP53 JUN EGFR HIF1A MYC
